Paper: PMC12721125 (part 97 of 164)
Source: Rummagene, which extracts columns of genes from supplementary tables. Genes are given as human symbols even where the study used another organism, and not in the table's order.

Column: peerj-13-20467-s006.xlsx-c5_go_v2023_2_Hs_symbols-Unnamed_331
Genes (524): RBM15, FZD1, FLT3, PDPK1, FITM2, LHX1, TSPO, KAT2B, MCUR1, SPN, NDUFB3, SMARCA4, SCN5A, IHH, HSPA1B, GRHL1, ITGAL, CTNNA1, MPDU1, EXOC8, HLA-DMB, YKT6, PACSIN1, ITCH, NDC80, OSR2, OR4D9, CNOT8, SLC4A10, SCG2, NOS1AP, DYNLT5, TAP2, WNT5B, WNT5A, OTULIN, CRLF2, MYH7, ORM1, IL1A, SEPTIN2, USF1, SETMAR, COX14, NCKAP1L, INHBC, RPS6KA5, LILRB1, RPS15, TNRC6B, GRIA1, MAP2K3, FSHR, TPX2, PMAIP1, MBD5, IGBP1, SNX12, RPGRIP1L, RPTOR, PLAT, DTX1, FOXL2, MGLL, ING1, IFNG, MORN4, HOGA1, SYT3, KRT14, LEF1, RIPK2, OPTC, CTSK, HOXB9, PLGRKT, WFDC5, CYP4F11, HNF1B, TP53, FBXO11, FAF2, PARS2, ZCWPW1, WNT6, HYAL1, PRKG2, ITGAM, RNASE10, PAXIP1, KDM1A, IGLL5, HYAL3, UBE3A, RYK, NFATC4, FZD4, KCNN2, PXK, ING3, DOK3, PSEN2, GPR27, INSYN2A, CYP26B1, ZNF85, HMGN2, GRN, TTLL1, CLTA, FKBP1B, SMAD7, PAK1, BTD, HTR3A, KLK8, PCSK1, SIRT6, NRIP1, PDS5A, FOXO3, MEX3D, THEM4, OR52I2, GUCY1B1, NOP53, CNTROB, SOX11, MSRB3, HRAS, GATA3, MAPRE2, LIMK2, MYC, MT1A, FMR1, TNF, COPS8, SEMA6C, HRG, TGFB1, ZDHHC1, STX16, GLA, ITGB2, DCTN3, NPAP1, FGF2, IFT20, RAB27A, SELL, KCNMA1, TNIP2, DMGDH, MAP3K3, MICOS10-NBL1, RHBDD1, HSD17B11, HOXA11, NSD2, NSUN2, ZCRB1, CPEB1, PRKAG2, RBFOX2, PPM1B, FGF16, CHD7, LLGL1, IRF6, HMGCR, RFC3, GGA3, HTATIP2, YWHAE, SHISA7, TTC8, PRKCQ, FLG2, PIN1, CFAP45, PALB2, GMNN, KCNK16, WDR45, HYAL2, VPS54, POU3F1, UQCC2, KCNA1, CLEC7A, SARS2, MSTN, KATNAL2, SMPD1, LRRC27, PFN2, STXBP4, DHRS3, IL12RB1, FERD3L, SFRP1, EIF2AK3, STAT6, CYSLTR1, CYP2U1, PSAP, NCOA2, F7, TXN, SCUBE1, PDCD5, UNC13B, TNN, TNFSF8, PRLHR, DOCK7, MYG1, INTS7, RDX, TRIAP1, FBXO7, PICK1, GPR155, ENPP1, KCNT2, TNNI3K, SLC35F6, SLC38A7, XK, PNPLA4, INHBA, EGR1, FXYD3, SPRR2B, KTI12, RGS2, ITSN2, CTBP2, GZF1, GNG2, DEFB1, UBQLN2, TRDMT1, FOLR3, SLC36A1, RNF19A, DGKQ, NTF3, EFNB3, SNRNP70, PRMT2, RPS3, CYBA, PTGS2, PTPN2, SYK, WFS1, PINK1, NDUFAF5, CLSTN3, LPCAT2, DMAP1, GHRHR, SPRED2, DARS1, PRLR, TBK1, COG3, SBF1, RPL6, ELOVL2, FRMD5, NQO1, PLA2G10, SRSF3, CPS1, IL27RA, TUBA1A, GLUL, TRPV6, TUBB8, ZP4, HDAC3, FIZ1, CHEK1, CTNND2, CUTC, RAB5A, PLEK, M6PR, NEK2, CTAGE9, SCGB1A1, EIF4G1, PLA2G5, NLRP7, RPS6KB1, FCER1G, NR1D2, IMPDH1, SACK1H, HSPBP1, EYA1, GRHL2, DEFB114, HDAC9, PODN, SIX3, KYNU, EZH2, OR10AG1, NR1H3, NLGN1, PIK3CA, MTX2, DNAH3, SF3A1, CXCL6, KIRREL1, UBE2D1, CXADR, LMNB2, PRKCG, FOXD4L6, RNF112, PGAM5, GYG1, CEP131, NMI, CYP1A1, PRKN, MAPK1, RASAL1, DDX39B, RNF20, SERPING1, PSMD6, ULK1, VAV3, DRD2, MCM9, GNA11, CDK16, GPT2, RAB4B, SESN3, HSPA2, MESP1, LSS, TRAF3IP2, RASSF2, CNTNAP2, FOXJ1, DPM1, FGL1, FURIN, RBKS, STING1, GAS2, TNFRSF11A, KASH5, PKNOX1, SLC35B4, DMD, PJA2, THNSL2, SPINT2, HSPA8, FOXF1, NANOS3, FXYD1, ZDHHC4, PRR7, TLN1, NPTN, NRCAM, TERT, PDLIM5, CNTN6, KRT38, FTH1, NPM2, EEF1A2, MAK, GABRA2, SPDL1, COX6B2, CTH, NEUROD4, GSDMA, NT5C1A, DKC1, RBPMS2, CR1, SLC16A3, MMP27, PRKAG3, HARS1, CLDN19, CTDNEP1, HFE, KIF14, MICU2, POLR3G, GNB4, FGFR2, NPHS1, MDK, LPAR1, RNF216, PICALM, EIF4EBP1, SLCO1C1, KIF22, MAD2L1, TAB2, SORT1, TMSB10, PIM2, PLSCR1, TRAF7, ZNF764, HIP1R, DR1, SERINC5, RIPK3, MAGEC2, IL1B, RARG, NCCRP1, HCLS1, VAMP8, SPTA1, SCN8A, PTPN22, DYNLT2B, PDE4DIP, LRIG1, SNCAIP, USP30, EPN2, TGM2, DAB2, USP7, UQCRC2, RHOA, STAT5B, CPQ, YAP1, TRPM2, RIOK3, FBF1, RPL37A, SELENOF, CES1, KANK2, EFNB1, GAB2, PHOX2B, EDN1, NFKBIA, RASGRP2, GALR2, OR5J2, INSR, GSK3B, RAB3A, SOCS3, ST14, SCARB1, HSP90AA1, FIS1, PLEC, RAB11B, WDR81, NMT1, GLIS3, GCH1, ENPP7, HMGB1, P2RX4, PDPN, MAPRE1, SORBS2, TREM2, CLDN17, HOXD9, F2, POLB, NVL, DUS2, CHTF18, SYNPO, OR5AU1, SYNGAP1, EPHA3, GSTM2, SYNPO2L, MAPT, ZPR1, SYT11, LATS1, DUSP21, IRAK1, RBPJ, OPRK1, KNSTRN, CREB1, OR10A7, OR52N5, MARCHF6, TIE1, ROCK1, NEK3, NDUFV2, ST3GAL5, FUT9, HOOK1, EIF2AK1, NHLH2, ELOVL7, GPD1L, KCNQ1

Column: peerj-13-20467-s006.xlsx-c5_go_v2023_2_Hs_symbols-Unnamed_332
Genes (538): CNOT9, NEK4, IL10, CYP27B1, DYRK1A, THOC1, KAT5, PRPS1, LOXL2, NSUN3, TUBB2B, KCNQ2, OR4E1, FGF18, YWHAB, PPP6C, GUCY2C, DOK7, KCNU1, PHIP, DPF1, PICALM, PTGS2, PAX2, FOSL1, MYH8, PLP2, FGF17, CLNK, KEAP1, SIX2, MAPRE3, ZC3H12A, GSTO1, GSDMD, MGME1, TSPOAP1, NEK6, CLTB, INHBE, PRLR, PDZRN3, VTN, FUT7, DRD2, SHH, RCAN1, TUBA8, HYAL1, GRHL3, MARK2, HEATR3, VIPAS39, CPLANE2, DMRT3, TRIM39, SGMS1, FAM170B, TRHDE, XRCC3, COG4, RAB6C, NPHS2, WTIP, CR2, PALS1, LHX2, IRF3, EMC1, TJP1, SCN11A, SELENON, RNGTT, SEMA6D, LPAR1, ENPP2, HSD17B12, SH3RF1, IMPDH2, H3-3A, ZFYVE26, HDAC1, PRNP, SEPTIN6, NLGN2, PDGFA, RND2, HOXC10, FZD5, RASAL2, LRIG2, FABP1, TRPA1, NDUFAF6, EIF4EBP2, GNAQ, RRAS2, NT5C1B, IKBKB, OR5B12, TNRC6C, RASSF10, IBSP, EFNB2, UQCRFS1, RFC4, VCP, CFAP46, FLNA, KNTC1, MT1B, MMP28, IVL, NACC2, ORM2, COX6C, ZNF875, MCMBP, PLSCR2, PLA2G2D, CNN3, LMTK2, HIPK1, HMGN3, SYNPO2, EGF, TNIP3, PINX1, HSPB1, HRG, DKK1, NCOA1, SEMG1, FOXN4, RHOB, TACR1, NOC2L, TTC39B, KCNC2, OR52P1, IL15, PDCD11, DRD4, DDN, RAB3GAP1, GZMB, PTPRB, H1-2, HLA-DOA, PINK1, MLC1, GRK2, PTPRT, EPHA4, GAS2L1, GEM, SLCO2A1, YBX3, ITGAM, SF3A2, SLC35H1, MPIG6B, KCNK17, NCS1, MESP2, SCG2, FLCN, HSF1, MICU3, NOD1, COG1, PRSS22, PSMD7, OR10AC1, FOLR1, WWOX, IL33, VIM, MEN1, HMCN2, MINK1, UBQLN3, SYK, FEN1, TRIM71, IL13, TGM3, RBM14, EIF2AK2, SNTB2, PRKCA, MALRD1, PDCD10, SPDYA, TAOK1, DAAM2, KCNN4, IL1RAPL1, TUBB8B, MT1A, MAP2K4, FOXO3, HNRNPU, RNF26, RBPJ, SOS1, MERTK, FTO, SLC36A2, NDUFV3, NIF3L1, P2RX5, SGPP1, TREM2, FRMD6, HIF1A, TNFSF9, PRKCZ, UBXN7, HARS2, TRIM33, STX7, GPER1, SNCA, FZD3, GNA12, SNRPA1, GMEB1, TAGAP, RIPK4, FAM89B, DMBX1, NRDC, LCT, CYFIP1, PSG9, RNF41, TREML1, SDC1, MARCHF7, IQGAP1, ING2, IFT27, POPDC2, NR1H2, HECW2, PROX1, NFE2L2, RAB5B, NPHP1, TMSB15A, IRF7, METTL21C, PRC1, KATNB1, TYRO3, PHF10, MIXL1, HUWE1, FGFR3, LPL, IL12RB2, FTL, CREBL2, LRRC8A, SNAI1, GABRA3, WFDC9, KCNMB1, TUB, PAK1, MAPK14, ITGB2, RIT2, EIF4G2, NOA1, WDR45B, SLC6A3, SLC16A8, KRT15, LEP, TESK1, STXBP5, C1QTNF1, FXYD5, CTLA4, PIP4K2A, TNNT1, OVOL1, F2R, GHRL, GPR68, RBPMS2, IAPP, USP19, MAIP1, MUSK, SCRIB, USP36, RMDN1, CHGA, KCNA10, SETX, RNF213, HSD3B1, IL11RA, OLA1, RDX, DAB2IP, HMGB2, SMARCB1, F3, RHNO1, SIPA1, CTDNEP1, GNL3, MAEL, FNBP1L, TAP2, COX15, CX3CL1, CHUK, UBE2D2, SCAP, RAB3A, TNFSF11, RRAGA, P2RX6, PTPN2, SYNPO, PIK3R6, ST8SIA6, STX4, OR5K1, PCSK9, PFN3, MAGEF1, PPP2CA, DOP1B, FOXF2, CLN3, SELP, KIRREL3, SALL1, SPINT3, THY1, GALR3, SPOCK1, NOS2, SCN5A, RAB35, PRKD1, TOX, DTX3L, NDE1, RPL38, CTDSPL2, DPM2, ITGB3, CXCL1, ROR2, RGS4, LFNG, PLAA, ROPN1, SPRY1, FZD1, ZDHHC6, LPAR2, NPFFR2, ULK2, CYP4F12, FBXL13, TMEM8B, UNC13C, OR52J3, IRAK2, PLXNB1, RAB17, NT5C, SMAD9, PICK1, DNAAF4, STAT6, NRARP, RPL11, IFNGR1, CNTNAP1, PSEN1, JADE1, CHEK2, PLA2G5, YWHAE, RENBP, NDFIP1, RPS6KA2, JAK2, EZH2, FAAP100, FBXW8, MAP1B, LBR, TESMIN, SYT4, DUSP10, MTCL2, ICAM1, CTSL, SPTAN1, CLU, SIX4, GPX1, FUS, RPL7, ELOVL3, PDPN, CYP2W1, MTG1, MFSD2A, DNAH5, NSG1, LAGE3, WNT9B, CXCL8, POU3F2, DHX36, DDX3X, TRPM3, SHISA8, SNX13, HSPA1A, ORAI1, GAS6, EID2, SARS1, SEPSECS, PDE8B, CRTAM, MAPK3, NDUFB4, ING4, HSP90AB1, CPT1A, CEP135, PIK3C2B, PLA2R1, WIPI1, CTR9, SCN9A, FLI1, SOX2, FOXE1, FXYD2, GPR83, CPEB2, HTR3B, LATS2, CETP, HOOK2, PLEKHH2, DUX4, UBQLN1, GATA4, ZDHHC11, SOX8, ERAP1, NPM3, OSR1, FXYD4, GLB1, P2RX7, CYP1B1, CLDN3, FERMT1, KAT14, SFPQ, MYH9, CTNNB1, INSYN2B, NCOR1, KMT2A, KIF2A, GNB5, HPN, CDK17, MARK1, TRIAP1, HSPG2, RPS6KA1, EFL1, FNTB, SLC39A1, KRT39, OR10C1, PNPLA5, GID4, CPVL, HSPD1, STK11, TRIB3, GAB4, KIF15, GNG3, SSB, RB1, TWIST1, TARDBP, SPRR2D, NT5E, IFNK, PACSIN2, NADK2, ST3GAL6, DBH, LILRB2, DIPK2A, HPGD, ZMAT2, POSTN, HNF1A, GSDMB, PLCB1, RUSC1, SPTA1, GRHPR, DEFB130A, NFKBID, FGF20, FCER2, NTRK1, INS, NEUROD6, DEFB103A, CLDN4, EFNA1, COQ8A, FGL2, IL1B

Column: peerj-13-20467-s006.xlsx-c5_go_v2023_2_Hs_symbols-Unnamed_333
Genes (535): FBLN1, SPTBN1, TF, RDH10, DLC1, MFSD8, MT1B, WT1, MYADM, YY1, GPX3, RRBP1, HBS1L, MCMDC2, NR1H3, CFL2, UBQLN4, IL15, EIF4EBP3, SPTB, PAX2, PDCD6, COG2, FGF21, TRIR, DPF2, FAP, SLCO2B1, RAF1, MYRF, STXBP5L, MAP2, KIF16B, HLA-DOB, UBE2D3, SPO11, HSPA2, TIAM1, SEMG2, RNF112, CFAP47, LDB1, SCEL, COQ8B, PLIN5, HOXC11, SELE, RRAGB, ROBO1, TLR8, LDHC, MB21D2, NCK1, HYAL2, ZRSR2, KCNQ1, IL13, TOB1, FYN, P2RX6, IFNL1, EIF2AK3, MMP2, SORL1, PRKN, LHX1, TRPC1, DIRAS1, WDR5, CLIC1, PACSIN3, ECSIT, NODAL, KLF4, IQSEC1, NSG2, RBPMS, GNA13, FGFR4, NDUFA13, RMI2, HSP90AA1, HNRNPR, PLXNA3, SGMS2, SPAG4, RPS15A, FES, SNX16, IL12A, SH2D1A, GATA1, CRHBP, CPXM1, NAGS, NTSR1, SLC39A10, SGPP2, USP38, NCOA3, CRCP, ROCK1, ITM2A, PQBP1, DUX4, CNTN1, HNF1B, PTPRC, LGALS1, SPG7, FURIN, UNC119, ELAPOR2, FTH1, SRC, CYP39A1, HDAC2, PDE3B, PLXNB2, FERMT2, PRNP, GPLD1, INSR, UNC13D, KRT1, PRR5L, TRAK1, FAAP20, CIITA, SLC7A11, IRF8, RHO, INS, ITGA1, STAT3, ZDHHC12, LRP1, TCF7L2, CREB1, UMOD, GRN, DZIP1, HSD3B2, SNAI2, HMCN2, MIEF1, KLF11, IZUMO1, SLC36A3, ROPN1B, STX4, MAN1A1, KLHL1, MLH1, KAT2A, OAS1, SHB, FADD, WIPI2, FFAR4, RB1, DRD2, OR4E2, DEFB114, COA3, DRD4, ICMT, CTNNBIP1, TNIP1, PTPN22, CTSB, RAB5C, RELA, OXSR1, ZNHIT1, RP2, CLSPN, HOOK3, TACSTD2, PIP5K1C, HINFP, USP2, RHOA, ZDHHC7, RPL22, FLYWCH1, UBA2, MICU1, ELOVL4, NDEL1, DEFB103B, LRP2, GNG4, ST6GAL1, ICOS, KCNN2, COG5, DAB1, EHD1, SEMA7A, FBXL7, KRT4, MAGEE1, TARM1, NT5C1A, GSDMC, CUL3, RAB44, PLG, PDGFB, SYNPO2L, LHX3, DMC1, COX7A1, PNPLA6, EIF6, SCGB1A1, GSN, DPM3, F2RL3, FXYD5, TAX1BP3, FLNB, KCNQ3, CEP152, PDGFRA, PIP4K2B, SDC4, SORBS1, OR10D3, TRIM37, DIP2A, PRPS1L1, EGF, MAGEL2, GID8, SOX8, JAK2, OSM, PRELP, GNAT1, YWHAE, MARK4, MET, ZDHHC2, DAD1, GALNT3, NT5C2, PRKD1, FAM3C, SEMG1, MMP3, MARK2, TBCA, TOMM70, IMMP2L, MKKS, KCNV1, NDUFB1, TRPM4, ERBB2, NFKBIL1, LRIG3, PAX6, SMPD3, DTNBP1, PDX1, TRIP13, RHOBTB1, KRAS, PSMD8, IRF7, NPR2, GRM6, GABRA4, H3-3B, PIEZO1, MINPP1, NOX4, TNN, CLIC4, GET3, TAF1, GNL3L, UBR5, PRTN3, NADK, SLC17A1, NLGN1, NEFH, KCNK18, PTK2B, FRMPD2, KANK2, TUBB3, IL36R, SLC35D1, DAB2IP, LARP6, FNIP1, OR10AD1, LPAR3, CLTC, PKN1, OR52K1, FZD4, PRKG1, HTR3C, LILRB3, CNTNAP2, SKIC2, EFNB1, KATNAL1, SF3A3, PRPF19, NDST1, SMAD3, SELPLG, WWTR1, P2RX7, TWSG1, CSF1, SPRR2E, TLR3, EMC10, EIF3A, PRDX2, FLNA, SNRPB2, SYT11, OR5K2, LMTK3, RCOR1, CMKLR1, ZNF891, PARP3, OVOL2, PTH1R, KRT16, SIX5, OR5B17, RFC5, SEMA4A, GLIPR1, VPS11, NR1H2, DEFB130B, NTRK2, IL4, UHRF2, FOLR2, HJV, ITGAV, TESK2, HRAS, DNAJB12, MRLN, SEMA5A, NRP1, GHSR, FZR1, NDUFB5, FOXG1, GAS2L2, KCNA2, ENPP7, TRIB1, PFN1, FXYD3, OLFM2, SYT5, FLOT2, TBXA2R, FGR, PKD1, SCNN1A, CHI3L1, IL15RA, PURA, TUFM, STIL, S100A4, NRAP, WASF3, GZMH, TMSB15B, XRN1, SUPT6H, FXR1, RSPH1, CTSS, RPL7A, JADE1, MAP2K5, FCGR1A, NEK5, OSBP, GUCY2D, CTSA, PLA2G10, STX6, LUC7L, TWIST1, GRK3, DDR2, KARS1, PINK1, CTH, FOXE3, RNF4, SPART, DRD3, SNX17, UNC80, RPL23, TP53, TGM4, PFN4, PTPN6, FZD10, GRIK5, FGF2, VASN, FAM107A, ULK3, EPHA5, HPGDS, SUPT5H, CYP4F2, LAX1, NPM3, TNNT2, RASAL3, NEK9, PAK2, MAOA, ORC1, H1-3, PLN, PINX1, FOXP1, RIDA, DNAH6, KATNBL1, HMGN4, SEPTIN7, NKX2-1, C1QTNF12, NLRP6, IL38, SPINT4, MNX1, NEUROG1, CLOCK, DMRTA2, PIK3C3, RND2, GSTO2, SHISA9, MT1E, CXCR2, CYFIP2, POU4F1, ZMYND8, MTG2, FOXA3, XIAP, RREB1, RACGAP1, CHMP2A, PSRC1, CDK18, POPDC3, GCG, SGK2, UBR4, NEK7, NOD2, IFRD2, ING5, EBP, PSEN1, TUBB8, HSD17B13, PLSCR3, SPRY2, MARVELD3, OSR2, CXCL10, CTNNA1, CYP26B1, SMC5, RAB9A, PELI1, METTL3, GPT2, HTR3A, MAPK7, GNG10, TYSND1, DBN1, IGF2R, SIRT1, HMOX1, NSUN4, YTHDC2, IFI16, HTR2A, CPEB3, PLCG2, IQGAP3, GMEB2, PLCG1, FRAS1, NOL3, CREM, KCNE1, INPP5K, WDR59, LRIF1, HEATR9, RAB1A, HSP90B1, COX16, IRAK3, FGF18, OR52R1, RGS2, SCNN1B, RPL4, TRPV4, GAL3ST1, PIAS4, HSPA1B, ID1

Column: peerj-13-20467-s006.xlsx-c5_go_v2023_2_Hs_symbols-Unnamed_334
Genes (529): KCNQ4, P2RX7, SEPTIN9, IL15, CTSD, PSAP, RRAD, ZNF365, HK1, MKS1, ECSIT, SUPV3L1, SMPD1, KCNJ8, TGFB2, RGCC, NQO2, CYRIA, NEUROG2, MID2, SRCIN1, CYP27B1, FIG4, ZBTB1, MASTL, EPHB2, RNF212, TRIM54, UFD1, CFAP52, MICU2, GCNT2, KAT2B, CHMP3, MPPE1, YWHAZ, STK3, PSME1, MCPH1, CDK19, ZNF16, STX8, MRTFA, PIK3CA, JMY, STAP1, SAMD14, RSL1D1, IRAK4, FBXW11, KRT17, SLC39A11, KCNV2, PRKCE, MT1F, LGALS3, HECTD1, HSD11B2, UBE2D1, MALT1, NKX2-5, HOMER1, CFLAR, MBNL1, PAX8, CTR9, TH, CSF1R, SUCNR1, FOXC1, SPAG9, PYCARD, NADK2, FYN, CTTN, ST6GALNAC1, PSEN2, SLFN12, SNX17, GLIPR1L1, PTPN20, FLOT1, RASGEF1A, PIF1, KCNQ1, FREM2, NDRG4, EIF4E2, SPRR2F, VAMP2, TRPV5, DENND1A, LEP, GZMB, H3-5, TAMALIN, TFAP2A, PSEN1, SF3B1, HAP1, KRT10, HNRNPA0, SH2D1B, SHH, CNTN2, RPL37, FGF1, GNG11, SPOUT1, PKD2, CLIC2, PLSCR4, EMC2, RPL7L1, NDST2, ROBO2, DSC1, ERCC1, PAK3, LCP2, NOS3, DIRAS2, VEGFA, ENSA, FXR2, KLHL17, DEFB118, NF1, GFM1, TRIB2, NTN1, ZACN, UBE2F, NT5C1B, IGF1, UBR3, TCIRG1, GAS2L3, OPRM1, TRPM2, GSTP1, SPEN, IL2, MDM2, SPOCK1, IKBKB, TBCB, JTB, IZUMO1R, MIEF2, WIPI1, KCNN4, OSM, FCGR2B, INS-IGF2, DACH1, MKKS, IFNW1, SCNN1B, MFGE8, ZG16, MIB1, SLC35D2, PRG2, VPS13B, IL12B, DAB2, FBXO5, OR5B2, CLU, TTK, PFN2, SGPP1, FGR, IRAK1, SOX9, IHH, RELB, TRIM67, RGS4, FCAR, IL17A, VCAM1, PLCL2, PLXNA4, CRH, SUSD4, INSR, PRKN, IL15RA, TYSND1, KRT40, NARS2, CRHBP, LPAR3, COG3, CLPB, HTRA2, EDN1, GAN, IL22RA1, ROPN1L, MTMR2, RPS6KB1, RIGI, NT5C3B, KCNQ2, FGF22, GPX1, SLFN11, DTX3L, FYCO1, PLXND1, LRGUK, SLC36A4, TIRAP, INA, TRNT1, SEMA5A, EIF2AK4, GPM6B, KLF15, PRKG1, ELAVL4, SCYL2, NUBP1, WDTC1, ITM2B, FXYD4, GSDMD, TLK1, RTRAF, P2RX1, HSP90AB1, GRM7, SELENOS, RPL5, POU4F2, GAREM1, IQSEC3, KAT2A, ID2, OBSL1, NSUN5, TGM5, PURB, HSPG2, TMIGD2, OR52W1, LARGE1, GJA1, SIGMAR1, RAP2B, TRPM5, SELE, CYP3A4, MARK4, ELOVL5, PAFAH1B1, RPF2, ROBO1, OSTN, VBP1, NFKBIZ, DLG3, FAM110A, SNURF, VDR, FABP3, PLP1, USP7, SEPTIN1, RRAGC, IRF9, PDZK1, PTPN6, PAX2, MAFF, LHX2, FAAP24, OLFM3, TPBG, PLD2, COG6, IFI27, YAP1, GRK2, RNF112, PRPS2, MAGI2, TUT4, UBA3, CPXM2, GPX4, HNRNPU, ENTPD4, SLIT1, FOXP3, PELO, SELL, HLA-DPA1, PTK2B, RHOB, COASY, LILRB4, HTR3B, YBX1, PICALM, INSRR, CREBBP, DEFB104A, DPF3, FNIP2, TNF, NMB, SIN3A, EGFL7, SARDH, HSD17B2, ICOSLG, STX7, MYRFL, NEFL, HNF4A, C1QTNF3, LRP1B, SOD1, FAM162A, TAOK1, DMRT1, GRK4, YOD1, FGF19, CNTROB, PIK3R4, OR52K2, P2RY1, GABRA5, CTNNA1, FZD2, PNPLA7, NRP2, DBNL, IAPP, KCNK2, OAS3, FOXF1, RELA, PLIN2, CNKSR3, GATA1, NDUFB6, SMURF1, MT1E, MAP4, HSPA5, EHD1, RNF6, MMP12, PHF10, HNRNPD, JAKMIP1, SMAD1, CHIA, KCTD19, DNAAF4, OR4F15, SMC6, ITGB1, ITGA6, CYP4F3, MCAM, CLTCL1, PIP4K2C, PDGFRB, SUV39H1, DNAH7, GALNT3, TAF3, DRG1, LHX4, WDR1, TNXB, RAB7A, PPA2, RCOR1, RRP1B, COX17, NOL3, INO80C, TRAF3, TRA2A, SERPINE2, VPS26B, GUCY2F, MAP2K6, H1-4, RAB5A, NEK9, EHD2, GNAT2, OR5K3, MAP1A, MMP7, KLRC4-KLRK1, PIWIL2, HMGN5, RAG2, IL4R, GREM1, HSD17B10, PTPRC, CTSV, GNG5, CEP164, FASLG, LRRFIP2, DAPK1, HOXC12, UQCRH, RAB9B, LHPP, SEMA3C, FGF12, TACR1, FZD6, ELAPOR2, MAOB, SPTBN1, KIAA0753, OR10AG1, LRRC15, SLCO3A1, EGFR, NCK2, PLSCR1, CRMP1, ECT2, PDGFB, SORT1, TBX21, PIP4K2A, HTR3D, FLT3, RHOBTB2, DTL, HDAC3, GOLGA4, HSPA8, CTSK, KIF17, GTF2I, SOAT1, RGN, PLCL1, PRKCD, PLA2G2A, ECH1, SYT6, SPPL2A, FXYD6, SLC17A2, SPRY3, ROCK2, FGF6, PROM2, NEK6, CXCR3, PDK2, FOXH1, USP10, ZDHHC9, CORO1C, MMP3, TMSB15C, SORL1, GIPC1, HOPX, COX7A2, CXCL11, CLIP1, CPEB4, NONO, E2F4, PTPRJ, DNAJB2, EIF4ENIF1, VPS54, CUX2, RAB27A, DIP2B, FRS2, FOS, RTN4, NEDD4, SERPINE1, NDUFB10, PAXIP1, TRAF6, SMO, GOLGB1, MYL12A, ZFAND1, NR0B1, RPL3L, UTRN, NTRK3, KCNA3, NR1H4, ZNF91, CILK1, FLYWCH1, GATA2, SERPINB5, LARP7, ORC4, MFAP3, FUS, TNNT3, DVL1, MOV10, XIAP, MACROH2A1, NR1H3, FEV, ZNG1E, MLYCD, PLEKHG4, UGDH

Column: peerj-13-20467-s006.xlsx-c5_go_v2023_2_Hs_symbols-Unnamed_335
Genes (523): G6PD, SGSM3, FBXW8, KRT18, ZIC1, PKIA, EDNRB, NSUN6, PTPRO, HSD3B1, CREB1, MAS1, FCER1G, GAS6, SFRP1, SMPD1, CYBA, ZMPSTE24, HSD17B12, NR2C2, PAX6, GRHL1, FGF7, WBP2, ELL3, TRIOBP, IRAK3, NR2C1, JAKMIP2, CFAP54, OTOP1, TFF1, FOSB, DEFB4A, HTR2A, NR5A1, SMURF2, HSD17B3, ERCC2, IL23A, EMC3, IRX1, DEFB104B, CDK2, TARBP1, DISC1, COG3, PRKDC, PANX1, WNT4, PKMYT1, MSX2, ZRANB3, SMURF1, TACSTD2, TAOK2, ITGA3, PELP1, P2RY12, UFL1, ZPR1, KLHDC2, SELENOK, RAB7B, FANCA, IL6, PIP4K2B, FGF13, TRIB3, SPOCK2, FKBP1B, YAP1, MAU2, PAWR, HTR3C, EDN1, CIT, FRMD7, ZC3H15, NEK7, TFAP2B, SELP, PSME2, SVEP1, HOXA13, CLU, VIPR1, SLCO4A1, MMP2, NT5C2, OR10G2, TRIL, IL18, MAP1LC3C, PINX1, EPRS1, COX18, REG3A, POLR3B, SCNN1D, IGF1R, CRHR1, SLC16A7, ELOVL6, UBE2K, PER2, LAS1L, ORAI1, SH3YL1, VAMP3, MT3, PIEZO1, EIF4E2, SCARB1, NDST3, RPL6, HNRNPC, GDF15, EGFR, PRRT2, FPR1, FEZ1, SLC39A12, INTS9, INHBA, FXR1, NDUFB11, NELFA, PRMT2, RAB8B, IGF1, THBD, TTC5, SOAT2, VEGFA, FSCN1, ITK, MIGA1, GPR137B, SCIN, TAX1BP1, TNFRSF1B, NKX3-1, DEPDC5, LIPA, MICAL2, DAGLA, MBOAT1, FN1, SPG21, NR1D1, SLC35D3, IL16, SERPINF1, LDB1, MIB1, IP6K2, LRRC43, RRAGA, HLA-DPB1, DNER, OCEL1, SVBP, FMR1, PIM1, GRM1, PLEKHG4B, PBX1, GPX4, PSMD9, RAPGEF2, LGALS9, CNTN3, PDPK1, FTHL17, NOS3, STAT5B, RPLP0, LIAS, INSL3, RNF207, ROBO2, SMAD2, TSPAN18, MT1G, TCF7, NADSYN1, LHX9, SOD2, CROCC, ECHDC1, NAA10, VPS16, IL1A, ITM2C, EHD2, DAB2IP, PLCL2, RRAS, NPC1, MACROH2A2, DACT1, PNKD, RIPOR2, SIRPA, KRT5, COX7A2L, PPARG, NNAT, FXYD5, USF1, CREBZF, FZD3, KASH5, C3, LRRC17, KLHL20, DTL, PROK2, PNPLA8, PYCARD, FIS1, LSM4, RELN, PRKD1, TGM6, FGF10, MICALL1, KRT12, RPL10, PM20D1, SIGLEC15, MMP8, IL12RB1, DUSP1, GJA10, FGF2, DLG4, GM2A, SLIT2, TRPV1, SPRR2G, ZFYVE1, FCGR3A, SPPL2B, STK4, STXBP1, SIN3A, IGF2BP1, IFIH1, HBEGF, MYO1C, OR52L1, CPS1, GRHL2, RABGEF1, KCNB1, FANCD2, RHAG, FGF23, SP3, KCNQ5, RSPO2, OR5B21, HOPX, SPRY4, HRH3, UBE2D3, OTOR, TLN1, HAS2, NRXN1, PIK3C2A, MTNR1B, TRAF7, VPS9D1, PDLIM1, MT1F, HK2, PICK1, CSF2, GZMM, MBP, RRAGD, TBCC, CYP7B1, HNRNPR, CPZ, KAT5, SLC37A1, LRFN3, RPS6KA1, GRM2, SESTD1, SDC1, FLRT1, MAL2, LDLR, KDM1A, YWHAH, EGLN2, GSTT1, P2RX2, GATB, PTPN6, NT5E, NEUROG1, UBXN1, RIC8A, SOS1, RSAD2, EIF2AK2, PSENEN, RINL, TANC1, ZNFX1, SERTAD2, GCG, TMSB4X, TPCN2, CFTR, INSR, UPB1, KAT2A, SRGAP2, NOP53, P2RY1, ZFAND1, CLIC3, OPRK1, ONECUT2, PLIN3, OTC, COBL, PTGDR2, HSP90B1, CHMP6, RNF212B, SMARCA5, TRPM6, HOXC13, ITGB2, USP8, IL10, ZFAND2A, KIAA1614, DMRT2, GATA3, NCOA1, KIR2DL4, PRPSAP1, RPS6KB1, PIK3R2, HOXA2, FABP4, KCNQ1, FBXO7, CTU1, CUL3, RXFP1, FYN, MCRS1, CXCL12, CTSH, FBN1, MOV10, HELLS, KDM1B, DTNBP1, UQCRHL, DGKB, MICU3, ZNF93, GAS7, SULF1, PPP2R3C, LRP2, OR5K4, WDR47, RAD21, SFTPD, NECTIN2, SPTBN2, FOXF2, GSDME, KCNK3, GZF1, TUT7, SLFN13, PDXP, PLCE1, IDO1, PLA2G2D, SMPD2, TIAM1, GORASP1, SF3B2, RHOA, ENTPD5, GUK1, COG7, PLXNB3, ZIC3, DVL2, CYP3A43, PNISR, IL17D, RASGEF1B, TNF, NINJ1, CEP192, TRPC5, GUCA1ANB-GUCA1A, UBR4, ELF1, KCNA4, KLRK1, WNT5A, GNAT3, PNP, IL15RA, COL3A1, MICA, QSOX1, GFM2, PAEP, FOXJ1, TREM2, GABRA6, RTN4, ITGB1, SLC17A3, SNX19, LILRB1, DCC, GRAMD1A, VAMP5, RHOC, MAML1, KCNQ3, DNAJB9, HOMER1, LEPR, CHL1, NEDD4, RAB3A, CLIP2, MMP12, TRA2B, HUWE1, NEDD4L, SYT7, OR10C1, DIRAS3, RGS14, PRG3, SPATA2, WIPI2, USP13, HTR3E, SPINT1, POF1B, NDUFB7, RPL5, CLTRN, OR51E2, EFCAB9, CRK, HP, FOXI1, DAPK2, NEUROG3, SS18L1, DNAH8, GALNTL5, RPGR, EIF4G1, DSE, SERPINB1, RCOR2, CTNNB1, GNG5B, PALS1, H1-5, TLK2, HSPA9, IBTK, GRPEL1, MAP2K7, GLB1, ASPNAT, HSPBP1, MAP6D1, ROBO1, HERC6, MPPED2, IL20, MDK, TRAF6, PEX1, CWF19L1, ST6GALNAC2, PTPRC, KAT2B, PNKP, UBD, OR4F16, SVIP, CYRIB, COG4, COA8, SEPTIN14, SAC3D1, FRS2, PLSCR5, KIF18A, CX3CL1, YTHDF1, GNG12, MAPK9, PDK4, DPYSL5, LRRC26

Column: peerj-13-20467-s006.xlsx-c5_go_v2023_2_Hs_symbols-Unnamed_336
Genes (514): MEI4, MDFI, MMP21, SNW1, PIK3CD, NT5C3A, GNG7, GATA5, POLR3C, DVL3, SYNCRIP, SPP1, MARCHF1, FXYD6, MTM1, EIF3E, LEP, LRRC61, SLA2, NAMPT, DEPDC1, PEAK3, CHD6, SDHAF2, KDM2B, DUSP10, TSPO, SCNN1G, TBX6, RHEX, PTGDS, PDPK1, JAK3, SIRT2, GRAMD1B, PNKD, MTOR, MAMSTR, IL18R1, NR5A2, SF3B3, WNT11, ELL3, COL4A3, INSRR, MAP3K1, CEP250, SCARF1, CRISP3, HES1, DSG1, PKLR, PTH1R, MALT1, GATA3, EIF4G2, POLDIP2, MRE11, GAMT, TRPM7, EDN3, KCNK4, GRM6, DAGLB, FTL, RAB12, SYBU, DMRT3, TNIK, PARP11, PES1, FBXL15, RTP4, MMP8, SNX2, SPTBN4, COG8, GRM4, COX19, WAS, SULF2, FANCG, GCK, LIF, FGF3, GATC, SIRT1, GABRB1, ZPBP2, HTR4, GDF6, REST, MBTPS1, VPS18, CHMP3, GRPEL2, CR1, SOS2, RNF4, RAB8A, REG3G, RAMP1, WIPI1, TENM1, QNG1, CLIP3, SPRED1, ELOVL7, PANX1, SLC17A4, PLA2G2E, NPC1, KAT5, SLC1A2, GIMAP7, ITPK1, RUBCNL, HNRNPU, SBDS, CYP3A5, ENTPD7, HERPUD1, FZD4, STAT6, ZFP36L1, VAMP7, PBX2, OPRM1, UQCRQ, VAMP5, GRHL2, HOMER2, MAPRE1, CSK, KNG1, STMN3, FGF8, UGT1A1, RAF1, TESPA1, GATA4, PDE4B, FLCN, CROCC2, MAEL, XRCC5, CXCL9, ST6GALNAC3, IL13, CLU, CMA1, EFHD1, OPHN1, PIP4K2C, NAXD, CTSK, SLFN14, DNAJC10, PIEZO1, CORO1A, PRDM10, SPPL2C, DTX3L, CDK20, MMP14, PLCG2, USP9X, PDCD10, IRAK4, SKIC8, LDB2, DMD, HCK, SSB, KCNIP2, OR10D3, EMC10, KCNIP3, TNFAIP1, PLTP, OCLN, MOXD1, HAMP, FRZB, HDAC3, KNDC1, TAOK1, P2RX3, OTUD4, FSCN1, SPRR3, LMBR1L, KRT13, FOXI3, FGF20, FBXW7, ZFAND2B, KIF11, OSTM1, NEDD4L, MICB, TMSB4Y, NLK, DACH1, KCNQ2, TARBP2, TRIM32, RAPGEF6, EMC4, PKIB, PPIF, KAT2B, EREG, PTPRQ, CUL4A, KLHL20, FOSL1, SWAP70, IFI16, EIF4G1, SFN, NDUFB2, PSME3, OR10G3, NLRC4, IFIT1, PKMYT1, NR1H2, RPL7, PTGS2, FCGR2A, P4HB, DRAXIN, NT5M, ZPR1, HK3, MYO5A, GNG13, LGALS9B, NPEPPS, PPP3CA, HSPA1A, DEFB109B, KCNA5, CXCL1, FZD5, PTAFR, GRWD1, SLC39A13, ITGA5, PRG4, NLRC3, IRX2, DAB2, PIN1, NEURL1, DAPK3, UBXN2A, DAG1, LRIG2, RAB11A, CPSF6, FOXJ2, DGKD, SPSB1, MMRN2, ZBED3, HYAL2, EPGN, HSD17B4, FGF2, PTPRA, PRR5, SLC36A1, UBE2C, YTHDF2, RRAGB, VAX1, HTR3D, NDST4, NR4A3, NET1, INHBB, VEGFB, GAPDH, LUC7L, UFM1, ZEB2, MKRN2, SIRPA, GRAMD1A, NSUN2, NF1, ZC3HAV1, ECHDC2, TREM2, SALL1, HLA-DQA1, CREBL2, SFRP2, DEPTOR, DAAM2, FLT1, RTN4R, EFHC1, HRH1, JAKMIP3, COPS3, HSD3B2, RPS15, RPL10L, ZSCAN4, SLC37A2, ROR2, KRT19, SLIT3, GPR27, UROS, OR4F17, MBIP, CKB, HTR2A, EHD3, MMP9, IL18, RPL10, SFTPD, HOXC4, ROBO2, HTR1A, OSBPL7, SYT8, KCNS1, LGSN, STXBP2, CNTN4, SOD1, HTD2, TGM7, RPS6KA2, ERCC6L2, ITGB1BP1, FXR2, GPC3, RGS2, IL23R, KRT6A, NOS2, RYK, RABIF, TICAM1, KAT2A, TMEM17, OR5L1, IL23A, NEFH, RASGEF1C, P2RX1, TXK, TNFAIP3, PEX6, CXCL13, H2BC10, IL6ST, OR5B3, OR56A1, RNF168, PRTN3, TRIP13, TNFSF13, RUNX1, NEK8, EGR1, PRKDC, NT5E, STRN, UBE2O, DNM2, TRAF2, UBE2B, TFR2, LIMK1, GMFG, PCDH8, FCGRT, FLRT2, FEZ1, PLP1, IFNA2, IL17A, TRPV2, MTPN, INF2, TUT1, FABP5, KCNQ4, PYDC2, MAPK14, SRCIN1, MECP2, ITGB3, CTNS, RIPOR2, IL12A, HOXA5, SPRED2, COG5, IGF2BP2, CUL1, SMPD3, SEPTIN4, TRIP6, MIGA2, CRKL, PACRG, KIR2DS2, HAND1, MT1G, FXYD7, PNPLA3, FPR2, TSPAN32, PRKG1, SETD3, IGF1R, SELL, NFATC2, IQGAP1, COG7, TBCD, CHP1, NHERF1, CRHR2, DUSP19, HRG, DNAH9, EIF2AK4, INSL4, RSPH4A, NPTX1, FOXG1, RAD23B, SMAD3, IL17RD, LILRB2, USF2, GSTZ1, MCF2, PLK1, LRRC24, NDUFB8, NRXN3, SEMA7A, POGZ, ZFYVE26, MKKS, DKK1, SIK1, PSME1, SOX2, PFKFB2, SERTAD3, KLF1, POU2AF1, LRP4, VIPR2, GSN, DLG1, NR2E1, RCOR3, SPOCK3, DRC4, GLMN, DCLK1, PRPSAP2, CYLD, RORA, SH3BP1, INAVA, TIAM1, PLCB1, FANCB, PIK3CA, PON1, NAA11, LCMT2, USP20, FEZ2, RAB44, CFAP58, RIPK3, CX3CR1, FNIP1, SP100, PLK2, IFI30, GNB1, RHOD, SNAP29, GJB2, ZBTB20, KIF18B, LRRC38, ZMYND11, MT1H, P2RX7, POU4F2, TPM1, SNCA, PIK3R6, CLIC4, HSD17B6, FXYD1, FIG4

Column: peerj-13-20467-s006.xlsx-c5_go_v2023_2_Hs_symbols-Unnamed_337
Genes (517): SMAD4, PFKFB1, PADI2, TRIM67, DRD2, TARDBP, NQO1, UFSP2, LEPR, HSD17B8, NEURL1B, JTB, ROBO3, ITK, TRPM7, DDN, GNG14, FCGR3B, KCNQ5, SLC39A14, CLIP4, NRL, DAGLA, CXCL10, KAT2B, KLF11, OR56A3, MN1, PRSS2, ECHDC3, DNAJC3, EMD, FGF21, TUBB2B, HSF1, UST, PDCD10, ENO1, POLR3D, SBF2, TTC39B, NR2E3, DVL1, MAP2K4, EOGT, SMPD4, IFI6, MNDA, MRPL44, MARCHF10, TNFSF12, STAP1, RASGRF1, GNG8, PFDN2, FGF9, NDUFB9, UBE2E2, INPP5K, P2RX3, PSME2, CMTM6, RAB3D, SPTBN5, MNAT1, SNF8, ZMIZ1, INPP5E, RNF8, SLC1A6, PFN2, DEFB110, KCNQ3, HTR3E, UGT1A8, VHL, MMP24, CFAP65, SYT4, DEPDC1B, CRLS1, LLGL1, RABGEF1, CST7, PTP4A3, GNGT1, GCNT1, FUZ, IFNB1, SON, HAND2, DLG3, HOXA7, SEC61A1, PLAUR, KDM1A, PIEZO2, WASL, H6PD, DAXX, GDF7, FURIN, TRPV4, PNPLA8, MUL1, SEPTIN1, IRX3, KRT2, DAB2, SUPT6H, PLA2G2F, LYN, GRM7, FYB1, TESK1, GNAI2, RPL11, MBTPS2, RYR1, IL17B, KATNA1, NLRP1, PRDM16, PPM1F, TBL3, SLC19A1, TAP2, TNR, VPS25, SPRED2, FZD7, HUS1, HSPA8, PFN1, PPBP, KCNN4, TBCD, MAP1B, FAM20A, PMP2, LGALS9C, FN1, ERFE, GPNMB, SIRT2, ROCK1, SLAMF6, SLITRK5, NLRC4, LHB, ST6GALNAC4, IL24, EMC6, ZNF175, GID4, MCMBP, HEY2, PAK1, TP53, SLU7, HTR1B, MTR, ERVFRD-1, COL1A1, OR10G4, MCIDAS, TSPAN8, FNIP2, PACC1, RABL3, YTHDF3, CDK3, GRAMD1B, XRCC6, NEU1, P2RX7, GDNF, MPL, IGF2BP3, ROBO1, P3H1, SLAMF8, GATA5, FEZF1, SHANK3, SPRR2A, UCHL5, SORD, FGF4, TBCE, KCNK5, NTHL1, HEBP2, PTPRB, FAS, EIF4E2, EIF3H, CNTN5, POLA1, OR52M1, NEK9, OR2AT4, UBE2J1, GATA6, FCN1, SLC30A1, RPS6KA3, SPX, TIAM1, CRAMP1, PSEN1, USP30, STX4, GRHL3, HRH4, IRF2BP1, MISFA, RAB19, KIF14, SELP, LRP8, GATA4, GNA12, DGKD, PRSS1, EGR3, RGMA, VEGFC, RPP25, TMEM129, SAMHD1, PLPPR4, SPP2, MAP3K7, HAND1, RAB6A, RPTOR, OR5C1, SELENOS, IFITM1, IGF2, TNK2, PSPC1, PIK3R6, FGF20, PML, TNFSF4, MEIKIN, PBX3, LRRC52, PIK3CG, NACA, RERE, PIK3R2, GNA11, SLAMF1, EIF5A, RNH1, ITGA8, RAP1A, CKM, MAPK8, WNT2B, CHP2, FPR3, HSPA1B, MAPT, FOXJ3, HDAC6, RARB, PAPSS2, CXCR4, CSAG1, KMT2E, PFKL, PLK3, IRS2, FYCO1, SLC27A1, COPS5, PLEK, MYBPC3, TFRC, CYP19A1, DMRTA1, FANCC, DNM3, LRP2, GBP1, TWSG1, ITSN1, STAG1, COPS8, CA1, IFIH1, PTGER3, LOXL3, KRT14, KCNA6, IL12B, PLCB1, PRDX3, MMP2, SRC, IFFO1, PTPRT, VGLL2, PLXNA4, SPPL3, GRAMD1C, SCRIB, LEP, VCP, FKBP1B, IRS1, ZMPSTE24, EGFR, GAS1, TYROBP, GJB3, CYP3A7, RAB8B, HRURF, FER, ELANE, CHD7, SEMA5A, FBXW8, SIRT1, NOTCH1, IL13RA2, SP1, NANS, OR4F21, SHANK2, PRDX6, PRTFDC1, CTSL, CTSC, NLRP3, MED1, HKDC1, DUSP16, IL23R, TRPM8, CUL2, EMILIN1, MTA1, DACH2, DSP, CEP295, NEFL, H2BC11, LRRC32, SFRP1, EHD4, ITCH, OPALIN, MT1H, HP1BP3, CHST11, MPND, SESN2, SPRR4, FYN, LAMP3, KRTCAP2, NAA15, GSG1L, FTMT, NEURL1, OAZ3, PSMG2, RIPK1, FOXJ1, NPPA, CLIC5, GABRB2, TICAM2, ZBTB7A, KDM3A, RRAGC, SF3B4, PIWIL2, COX20, DNAI1, GSTA1, COX7B, KLF4, KCNA5, IQGAP3, HOXC5, DXO, PROC, RAMP2, NFE2L2, TUT4, RPS20, FLRT3, P2RX4, INSL5, TMEM231, CORO1B, CRKL, VAMP8, TPM2, NHERF1, ZSWIM7, ITGA3, RPL3L, RPS3, STXBP5, SNX20, NDUFB3, GSS, SNX3, PDE4D, PSME3IP1, UBE3A, SCLY, GTF2H1, PAFAH1B1, CUL4B, SYS1, MT1M, SLC36A2, NAXE, NSMF, TRAF3IP2, HOMER3, ITPKA, HES5, POU4F1, RPL7A, RPL38, PIH1D1, LEO1, HSD17B7, SIGIRR, FBXL7, FOSL2, DAW1, COG6, EFNA5, IFI35, CRK, RUNX2, VAPA, NUDT1, NKX3-1, CXCL14, SPC24, NF2, TMEM108, SRF, GPR68, NPTX1, GDPD2, OR5L2, KIF19, PLK1, NR1H3, RHOA, PTH2R, PNOC, EIF4G3, LIG4, SLC37A3, SERPINA5, PDCD6, NUPR1, EPHA1, MAP3K10, TSC2, HLA-DQA2, DBF4, HTR5A, ZFAND6, SNX25, DNAJB1, LPL, CRADD, GARIN1A, DUSP1, HTR2B, PLD1, PANX2, TREML4, RASA2, IL1A, RSPH6A, DAO, DLG2, GAP43, SCN10A, SAP130, INAVA, SYT9, FIGN, CMKLR1, FLT3, CXADR, KRT6B, TBXT, KCNS2, FOXH1, SNX10, MACIR, WWP2, FZD5, ZEB2, USP15, RHOF, DGKI, KPNA1, SPSB2, PPARG
